Source: Rummagene, which extracts columns of genes from supplementary tables. Genes are given as human symbols even where the study used another organism, and not in the table's order.

Genes (11): CD40LG ANGPTL2 CRYM EZR ADGRB3 NDUFA5 RNASET2 HAVCR1 STC1 TNFRSF11B PLXNA4
Column: 41467_2025_58149_MOESM1_ESM.pdf-3-Unnamed_0

Paper: PMC12037804
